Paper: PMC10985243
Gene lists read by software from the paper's tables and supplementary files (Rummagene). Names were converted to human gene symbols, whatever the organism studied; row order is not kept.

Column: DataSheet1.CSV--TableS1
Genes (379): H3C1, PARP1, AKT1, ATF6, MUC20, CDK1, IRF2, H2BC13, H4C14, HUWE1, VDR, IL27, CHMP7, TLR2, APOL1, MAPK14, TSLP, STXBP3, LY96, PTEN, RIPK1, SERPINB1, MAPK11, H4C15, RNF103-CHMP3, CHMP4A, HDAC6, BNIP3, HTRA1, MALT1, BSG, ASIC1, PIF1, CASP9, H3C11, PRKN, DPEP1, STAT3, UBE2D3, CHMP3, JUN, RIPK3, TRAF6, ELAVL1, NINJ1, GSDMD, H2BC4, NFKB1, AIM2, TAC1, ATG7, SESN2, APOE, DRD2, IL13RA2, ANXA1, GBP1, CASP6, TP63, TXNIP, E2F4, VTN, CYCS, METTL14, MEFV, USF2, MRE11, SETD7, AGER, S100A12, H2AX, SLC30A7, USP47, FOXO3, H4C2, H4C6, PRIM2, CSTB, PRMT5, LOC102724334, TRPM2, CALM3, NFE2L2, VEGFA, SIGLEC15, YWHAE, POP1, ALK, H2BC9, EEF2K, POLA1, STING1, BRCC3, IL36G, TNF, CHMP4B, IRF9, H3-3A, IL32, H2AZ1, NLRP1, H4C3, IRGM, NLRC4, PRF1, HSP90AB1, CHMP1A, CDK9, SLC16A4, BRD4, ATG3, PECAM1, TUBB6, CHMP2A, H3C10, H2BC26, H2AC6, PANX1, ETS1, VPS28, IFI16, OSM, H3C6, IRF1, H3C12, BTN3A1, PCSK9, H4C5, FGF5, ERP44, PTPN11, BCL2, UCP1, NOS2, H3C13, NLRP6, SIGLEC14, FGF21, PRTN3, GPER1, CEP55, NEK7, BAK1, CALM2, IL1B, P2RX7, FMR1, IL18BP, TLR9, H3-3B, H2BC11, FOXP3, H4C1, H2AC20, BAX, ICAM1, STXBP2, CASP5, PYDC2, CASP7, VPS4B, TCEA3, MAP3K7, AXL, CASP4, DDX3X, ADORA1, H4C9, NLRP13, STK4, ZDHHC1, SEZ6L2, H2BC21, ELANE, EPHA2, SNIP1, PKM, GSDMB, MLKL, PRDM1, ADORA3, DNMT1, IRAK3, CAPN1, IL36B, PDCD6IP, SCAF11, CTSV, CRTAC1, CD14, GSDMA, ZBP1, VCAM1, BTK, DNMT3B, MDM2, TRIM24, POLA2, MMP1, BNIP3L, BIRC2, APAF1, H2BC3, BECN1, ANXA2, SIRT1, H2AC19, H2BC14, TET2, IL17A, H2AJ, H2BC1, GSDMC, EGFR, GSK3B, MST1, ADORA2B, DUOX1, YTHDF2, BHLHE40, CHMP4C, MAP3K20, IFIH1, CGAS, DPP9, UBE2D2, TFG, H3C15, TLR8, H2BC12, CTSG, DEPTOR, HKDC1, VIM, TRAF3, PRIM1, H2AC7, GSTO1, RAB5A, METTL3, CDC37, BST2, H4C13, FNDC4, TREM1, NFS1, MIB1, SUZ12, H2BC10, SEC22B, H2BC7, CEBPB, BHLHE41, RBBP4, IL18, MYD88, IL1RN, IL13, ADORA2A, LYST, H3C4, CASP3, H2AC8, ANO6, H3C3, AHSA1, TRIM25, CD274, NR1H2, H2AZ2, H2BC15, NDUFA13, KIF23, H3C2, PTGS2, TRIM31, ZNF532, NLRP3, TRIM21, PTX3, TREM2, H2AB1, SUGT1, EZH2, H4C11, GJA1, PYCARD, HMGB1, PAK2, NOS1, PPARG, IL37, USP24, SMIM1, ATP6AP1, HSF1, IKZF1, FPR2, CALM1, TFAP2A, PGF, FAT1, IL1A, ORMDL3, DHX9, FADD, BIRC3, SQSTM1, TFAM, TNFSF13B, HSP90AA1, CHMP6, DNMT3A, DPP8, MKI67, CASP1, SYVN1, GLMN, H3C8, CHMP2B, H4C4, CSNK1A1, ABL1, H3C7, ATG5, H3C14, NLRX1, APIP, CPTP, CXCL8, UTS2, ULK1, H2BC6, GSDME, TP53, PKN2, CASP8, EED, NEDD4, USP25, GZMB, NLRP9, ACE2, USP8, NAIP, CNR1, IKBKE, H4C16, NCR1, LRPPRC, H2AC14, SDHB, GBP5, H4C12, H2BC5, CITED2, H4C8, FNDC5, GZMA, CAMP, TACR1, CHRFAM7A, MPEG1, H2AC4, H2BC8, TLR3, CHI3L1, CARD8, IRF3, H2BC17, CLEC5A, UBR2, YWHAZ, CCL5, MELK, RBBP7, STAT2, NLRP7, H2AC18
